Paper: PMC8373362
Gene lists read by software from the paper's tables and supplementary files (Rummagene). Names were converted to human gene symbols, whatever the organism studied; row order is not kept.

Column: JCLA-35-e23877-s004.docx-0-Cis_target_gene
Caption: PDGC, was selected from the top 10 upregulated genes for further analysis (see Table **S2**)  Tab S2  Click here for additional data file
Genes (18): ACTR2 CA12 CDRT15L2 DARS2 FEZF1 IL5RA LHFPL3 NLRC4 NOL10 POTEH POTEM PRSS23 PSMA3 RBL2 RPS12 TMPRSS2 VSTM5 ZEB2

Column: JCLA-35-e23877-s001.docx-0-Gene
Caption: and negative top 5 LINC02535 target genes calculating with the STRING database (see Table **S5**)  Tab S5  Click here for additional data file
Genes (100): ABCA12 ADCY2 ALDH3B2 ANGPTL4 ANKRD40CL ANXA9 ARL4D ARMCX1 ARMH4 ASB16 BAIAP2L2 BLACAT1 BMP3 CA1 CCDC146 CDH2 CEACAM18 CHRNA1 CLCNKB CNTN2 COX6B2 CRISP3 CXCL1 DDC DPYD EFNA2 ENOX1 EPHA6 FEZF1 FUT6 GCNT2 GJA3 GPD1 HIF3A IL11 IL17C KCNJ12 KCNQ4 KCNS1 KLK10 LRRC3 MMP12 MOAP1 MROH6 MT1X MT2A MTNR1A MUC13 MYO7B MYOM3 NKX6-3 NOS2 NR1I2 NRIP3 NUPR1 NXN OXCT1 PDZK1 PI3 PPP1R1A PRAP1 PRKACB PTGER3 RBP4 RDX RHCG RPRM RUNX1T1 SAA1 SAA2 SACK1A SEMG1 SEMG2 SERTAD1 SLC15A1 SLC22A17 SLC2A12 SLC30A10 SLC8A2 SLITRK2 SLITRK4 SNAP25 SUCNR1 SYDE2 TBL1X TEAD2 THRB TLR3 TM4SF20 TMEM130 TNFRSF11B TPTE2 TRIM29 TSHZ2 UBE2QL1 ULK2 XDH ZNF488 ZNF71 ZNF853

Column: JCLA-35-e23877-s005.docx-0-Gene1
Caption: LINC02535 was a key factor that affected the occurrence of PDGC (Figure 3, Table **S6**)  Tab S6  Click here for additional data file
Genes (72): ACTL8 ACTN2 ADCY8 ADIPOQ AGTR2 ALPI AQP2 AQP4 BAAT BCAN BMP3 CARTPT CEACAM7 CHRM2 CHRNA1 CKMT2 CLDN2 CMTM5 CNTNAP5 CRISP3 CST1 CXCL6 DCAF12L1 DES DGKK DPP6 EFNA2 EPHA6 ESM1 ESRRG ETNPPL FGF19 GAST IGFBP1 IL17C KCNA1 KLK6 KNG1 KRT6B LMAN1L LMO1 LRRC7 MAGEA4 MMP3 MMP7 MYOC NEFL NKAIN2 NOS2 NOTUM OLFM4 ONECUT3 PCDH10 PDZRN4 PHOX2A PI3 PNCK PPP1R1A PPP1R1B PRAP1 PSD PTCHD1 RANBP3L RBP2 RIMS4 RNF103-CHMP3 SEMG1 SEMG2 SLC5A7 SLC6A15 SMYD1 TCEAL6

Column: JCLA-35-e23877-s005.docx-0-Gene2
Caption: LINC02535 was a key factor that affected the occurrence of PDGC (Figure 3, Table **S6**)  Tab S6  Click here for additional data file
Genes (77): ACTN2 ADCY8 ADIPOQ AGTR2 ALPI AQP2 AQP4 BAAT BCAN BMP3 CARTPT CEACAM7 CHRM2 CHRNA1 CKMT2 CLDN2 CMTM5 CRISP3 CST1 CXCL6 DCAF12L1 DES DGKK DPP6 EFNA2 EPHA6 ESM1 ESRRG ETNPPL FGF19 GAST IGFBP1 IL17C KCNA1 KLK6 KNG1 KRT6B LMAN1L LMO1 LRRC7 MAGEA4 MMP3 MMP7 MYOC NEFL NKAIN2 NOS2 NOTUM OLFM4 ONECUT3 PCDH10 PDZRN4 PHOX2A PI3 PNCK PPP1R1A PPP1R1B PRAME PRAP1 PSD PTCHD1 RANBP3L RBP2 RHCG RIMS4 RNF103-CHMP3 SACK1A SEMG1 SEMG2 SLC30A10 SLC5A7 SLC6A15 SMYD1 TACR2 TCEAL6 TMPRSS15 TRIM50
